Paper: PMC6964729
Gene lists read by software from the paper's tables and supplementary files (Rummagene). Names were converted to human gene symbols, whatever the organism studied; row order is not kept.

Column: OMCL2020-3028387.nxml--Types
Caption: polymorphisms were reported to confer susceptibility to disease and disease protection or reduced risk (**Table 3**)  Diseases associated with P450 polymorphismCYP1A2CYP7A1CYP17A1CYP24A1∗CYP8A1CYP19A1CYP1B1CYP4A11CYP2C9CYP2J2CYP17
Genes (12): CYP1A1 CYP2A13 CYP2A6 CYP2B6 CYP2C8 CYP2C9 CYP2D6 CYP2E1 CYP2F1 CYP2W1 CYP3A4 CYP3A5

Column: OMCL2020-3028387.nxml--CYPs
Genes (9): CYP17A1 CYP19A1 CYP1A2 CYP1B1 CYP2C9 CYP2J2 CYP4A11 CYP7A1 PTGIS
